Paper: PMC12284393
Source: Rummagene, which extracts columns of genes from supplementary tables. Genes are given as human symbols even where the study used another organism, and not in the table's order.

Column: fcaf273.nxml-Table_1-Unnamed_0
Genes (5): IL7, MMP10, TNFRSF11B, TNFSF12, VEGFA

Column: fcaf273_supplementary_data.pdf-4-Protein
Genes (23): ADA, ARTN, AXIN1, BDNF, CCL11, CCL19, CCL20, CCL23, CCL25, CCL28, CCL4, CD244, CD40, CD5, CD6, CDCP1, CSF1, CST5, CX3CL1, CXCL1, CXCL5, CXCL6, NGF

Column: fcaf273_supplementary_data.pdf-4-Cluster
Genes (9): CCL11, CCL13, CCL19, CCL28, CCL8, CST5, CXCL5, CXCL6, XK

Column: fcaf273_supplementary_data.pdf-5-CXCL9
Genes (17): CXCL10, CXCL11, DNER, FGF19, GDNF, HGF, IL10, IL10RA, IL10RB, IL12B, IL13, IL17A, IL17C, IL18, IL2, IL2RB, S100A12

Column: fcaf273_supplementary_data.pdf-5-CXCL9_1
Genes (7): CCL8, CXCL5, CXCL9, FGF5, IL12B, LIFR, XK

Column: fcaf273_supplementary_data.pdf-6-IL-20
Genes (19): CCL13, CCL2, CCL7, CCL8, CD274, IL20RA, IL4, IL5, IL6, IL7, KITLG, LIF, LIFR, MMP10, NRTN, NTF3, OSM, SIRT2, TNFRSF11B

Column: fcaf273_supplementary_data.pdf-6-NA
Genes (8): CCL13, CCL8, IL7, LIFR, MMP10, OSM, TNFRSF11B, XK

Column: fcaf273_supplementary_data.pdf-7-SLAMF1
Genes (9): LTA, SULT1A1, TNF, TNFRSF9, TNFSF10, TNFSF11, TNFSF12, TNFSF14, TSLP

Column: fcaf273_supplementary_data.pdf-7-STAMPB
Genes (5): CCL8, SULT1A1, TNFSF12, VEGFA, XK
